Paper: PMC5369993
Gene lists read by software from the paper's tables and supplementary files (Rummagene). Names were converted to human gene symbols, whatever the organism studied; row order is not kept.

Column: oncotarget-08-16669.nxml--Unnamed_0
Caption: Since, mRNAs deregulation of CINSARC mitotic genes is conserved in derived diploid and tetraploid MFH**1**  CINSARC genes RNA Seq data for MFH152 diploid and tetraploid clones normalized to IMR90 expression levelsGeneSymbolANLNASPMAURKAAURKBBIRC5BUB1BUB1BCCNA2CCNB1CCNB2CDC20CDC6CDC7CDCA2CDCA3CDCA8CENPACENPE/KIF10CENPLCEP55CHEK1CKS2ECT2ESPL1FBXO5FOXM1H2AFXHP1BP3FANCIEg5/KIF11KIF14KIF15KIF18AKIF20AKIF23KIF2CKIF4AKIFC1MAD2L1MCM2MCM7MELKNCAPHNDE1NEK2NUF2OIP5PBKPLK4PRC1PTTG1RAD51AP1RNASEH2ARRM2SGOL2SMC2SPAG5SPC25TOP2ATPX2TRIOTRIP13TTKUBE2CZWINT
Genes (63): ANLN, ASPM, AURKA, AURKB, BIRC5, BUB1, BUB1B, CCNA2, CCNB1, CCNB2, CDC20, CDC6, CDC7, CDCA2, CDCA3, CDCA8, CENPA, CENPL, CEP55, CHEK1, CKS2, ECT2, ESPL1, FANCI, FBXO5, FOXM1, H2AX, HP1BP3, KIF14, KIF15, KIF18A, KIF20A, KIF23, KIF2C, KIF4A, KIFC1, MAD2L1, MCM2, MCM7, MELK, NCAPH, NDE1, NEK2, NUF2, OIP5, PBK, PLK4, PRC1, PTTG1, RAD51AP1, RNASEH2A, RRM2, SGO2, SMC2, SPAG5, SPC25, TOP2A, TPX2, TRIO, TRIP13, TTK, UBE2C, ZWINT
